Paper: PMC13712950
Source: Rummagene, which extracts columns of genes from supplementary tables. Genes are given as human symbols even where the study used another organism, and not in the table's order.

Column: v1.xml-TABLE_2-Gene
Genes (6): CXCL8 G0S2 MUC1 SNAI1 SULT1B1 VIT

Column: jvi.01089-26-s0002.xlsx-Table_S2-Table_S2_Interferon-Regulated_Genes_IRGs_in_PBMCs
Genes (182): ACOD1 ADAM19 ADAM20 AMOTL2 ANKRD1 ANKRD22 ANKRD29 APOBEC3A APOL4 ARHGAP23 ATF3 BAALC BATF2 BATF3 BCL2L14 BHLHE22 BOLA2B BRICD5 BRIP1 CALHM6 CCL1 CCL19 CCL8 CCNA1 CD14 CD274 CD38 CD80 CD93 CHI3L1 CKB CLDN23 CLEC5A CLMP CMPK2 CR1L CRISPLD1 CXCL1 CXCL10 CXCL11 CXCL12 CXCL13 CXCL5 CXCL6 CXCL9 CYP19A1 CYP2J2 DEFB1 DHX58 DYNC2I2 EDN1 EIF3C ELOVL3 ERICH3 ETV7 EXOC3L4 FBP1 FCER1A FGF2 FOXC1 FXYD6 GABRA6 GBP1 GBP4 GBP5 GCH1 GJA4 GLYATL1B GPBAR1 GPR34 GPR82 GRB14 HAS1 HELZ2 HERC5 HES4 HESX1 HSH2D HTRA1 IDO1 IDO2 IFI27 IFI35 IFI6 IFIH1 IFIT1 IFIT2 IFIT3 IFITM1 IFITM2 IFITM3 IFNB1 IGFBP4 IGFN1 IL15RA IL1A IL1B IL1RN IL27 IRF7 ISG15 ISG20 JUP KCNE5 KIR2DL3 LAG3 LAMP3 LAMP5 LGALS2 LGALS9B LGALS9C LILRA5 LMNB1 LY6E MARVELD1 MCEMP1 MDK MMP28 MMP7 MMP9 MMRN1 MRC1 MX1 NCF1 NEURL3 NEXN NT5C3A NUPR1 OAS1 OAS3 OASL OLR1 OR52N5 OTOF PDGFRL PID1 PLAAT2 PLSCR1 PLSCR4 PRAME PRLR PTPRU RARRES1 RET RIGI RLN1 RSAD2 RTP4 RUFY4 RUMY4 SAMD4A SAMD9 SAMD9L SCG3 SCIN SECTM1 SELENOP SERPING1 SLC11A1 SLC22A16 SLC38A5 SLC6A12 SPAG6 SPATS2L SSTR3 STIMATE SULT1B1 TBXAS1 TCN2 TGM1 THBD TIMD4 TMEM255A TNFSF10 TNFSF13B TNFSF18 TREM2 TRIL USP18 VSIG4 ZBP1 ZNF704

Column: jvi.01089-26-s0002.xlsx-Table_S2-Unnamed_6
Genes (152): ACOD1 ADAM19 AGXT2 AMOTL2 ANKRD1 ANKRD22 AOX1 APOBEC3A APOL4 BATF2 BCL2L14 BHLHE22 BRICD5 C15orf62 CALHM6 CCL1 CCL19 CCL8 CCNA1 CD14 CD274 CD38 CD93 CHI3L1 CLEC5A CLMP CMPK2 CXCL1 CXCL10 CXCL11 CXCL12 CXCL5 CXCL6 CXCL9 DEFB1 DHX58 DLGAP5 DRC10 EDN1 ELOVL3 EMILIN1 ERICH3 ETV7 EXOC3L4 FAM209A FBP1 FCER1A FOXC1 FXYD6 GABRA6 GBP1 GBP5 GCH1 GGTA1 GJA4 GLYATL1B GPBAR1 GPX3 HAS1 HERC5 HES4 HESX1 HTRA1 IDO1 IDO2 IER5L IFI27 IFI35 IFIH1 IFIT1 IFIT2 IFIT3 IFITM1 IFITM3 IFNB1 IGFBP4 IL15RA IL1A IL1B IL1RN IL27 ISG15 ISG20 ITGB4 KCNJ5 KIR2DL1 KRT72 LAG3 LRRC75A LY6E LYPD4 MCEMP1 MDK MMP7 MMP9 MRC1 MX1 NEURL3 NEXN NT5C3A NUPR1 OAS1 OAS3 OASL OLR1 OTOF PDCD1 PDGFRL PDPN PID1 PLAAT2 PLSCR1 PLSCR4 PRAME PRLR PTPRU RBP7 RET RIGI RNASE2 RSAD2 RTKN RTP4 RUFY4 SAMD9L SCG3 SEC14L4 SELENOP SEMA6C SERPING1 SGCG SGMS2 SLC11A1 SLC38A5 SLC6A12 SMIM21 SPAG6 SPATS2L SSTR3 STIMATE TCN2 TGM1 THBD TMEM255A TNFSF10 TNFSF13B TNFSF18 TRIL USP18 VASH1 VSIG4 ZBP1

Column: jvi.01089-26-s0002.xlsx-Table_S2-Unnamed_12
Genes (129): ACOD1 AMOTL2 ANKRD22 APOBEC3A APOL4 ARHGAP23 BATF2 BATF3 BCL2L14 BRICD5 CALHM6 CCL1 CCL8 CCNA1 CD274 CD38 CD93 CHGB CHI3L1 CLEC5A CLMP CMPK2 CXCL1 CXCL10 CXCL11 CXCL12 CXCL5 CXCL6 CXCL9 CXorf58 DEFB1 ELOVL3 ERICH3 ETV7 EXOC3L4 FAM135B FBP1 FGF2 FOXC1 FXYD6 GBP1 GBP5 GJA4 GLYATL1B GPBAR1 H3C8 HAS1 HERC5 HES4 HTRA1 IDO1 IFI27 IFI35 IFI6 IFIH1 IFIT1 IFIT2 IFIT3 IFITM1 IFITM3 IGFBP4 IGFN1 IL15RA IL1A IL1B IL1RN IL27 ISG15 ISG20 LAG3 LGALS2 LGALS9C MCEMP1 MDK MET MMP28 MMP7 MMP9 MRC1 MT1H MX1 NEURL3 NEXN NT5C3A NUPR1 OAS1 OAS3 OASL OLR1 OR14J1 OTOF PDGFRL PDPN PID1 PLAAT2 PLSCR4 PRAME PRLR PTPRU RBP7 RET RIGI RSAD2 RTP4 RUFY4 SAMD9 SAMD9L SELENOP SERPINE1 SERPING1 SH3PXD2B SLC11A1 SLC22A16 SLC38A5 SPAG6 SPATS2L STIMATE TCN2 TFAP2C TGM1 THBD TMEM255A TNFSF10 TNFSF13B TNFSF18 TRIL USP18 VSIG4 ZBP1

Column: jvi.01089-26-s0002.xlsx-Table_S2-Unnamed_18
Genes (149): ACOD1 ADAM19 AGR3 AGXT2 AMOTL2 ANKRD22 APOBEC3A APOL4 ARHGAP23 BATF2 BCL2L14 BHLHE22 C1QB CALHM6 CCL1 CCL19 CCL8 CCNA1 CD274 CD38 CD93 CHODL CLDN23 CLEC5A CMPK2 CXCL10 CXCL11 CXCL12 CXCL5 CXCL9 DEFB1 DHX58 EDN1 ELOVL3 ETV7 EXOC3L4 FBP1 FGF2 FXYD6 GBP1 GBP4 GBP5 GCH1 GJA4 GPBAR1 GPR34 GPR82 GPX3 HAS1 HERC5 HES4 HTRA1 IDO1 IDO2 IFI27 IFI35 IFI6 IFIH1 IFIT1 IFIT2 IFIT3 IFITM1 IFITM3 IFNB1 IGFBP4 IL15RA IL1RN IL27 ISG15 ISG20 JAG2 KCNE5 KCNJ5 KRT1 LAG3 LAMP3 LAMP5 LEP LGALS9B MARVELD1 MCEMP1 MDK MMP7 MMP9 MRC1 MUC1 MX1 NCR3 NEURL3 NEXN NHS NIPAL4 NOTCH3 NT5C3A NUPR1 OAS1 OAS3 OASL OLR1 OR52B6 OTOF PDCD1 PDCD1LG2 PDGFRL PID1 PLAAT2 PLSCR4 PNMA8B PNMA8C PPM1E PRAM1 PRAME PRLR PROZ PTPRU RIGI RSAD2 SAMD9L SELENOP SERPINE1 SERPING1 SGMS2 SLC11A1 SLC22A16 SLC26A9 SLC38A5 SNAI1 SOCS1 SPAG6 SSTR2 SSTR3 STIMATE SULT2B1 SYCP2L SYNPO TBXAS1 TCN2 TGM1 THBD TIMD4 TMPRSS13 TNFSF10 TNFSF18 TREM2 TRIL UNC5B USP18 VSIG4 ZBP1

Column: jvi.01089-26-s0002.xlsx-Table_S2-Unnamed_24
Genes (99): ACOD1 AMOTL2 ANKRD22 APOBEC3A APOC1 BATF2 BCL2L14 CALHM6 CCL1 CCL8 CCNA1 CD38 CD93 CHI3L1 CLEC5A CMPK2 CXCL1 CXCL10 CXCL11 CXCL5 CXCL6 CXCL9 DEFB1 EGLN2 EIF3C ELOVL3 ETV7 EXOC3L4 FBP1 FOXC1 GABRA6 GBP5 GJA4 H3-7 HAS1 HES4 HNF4G HTRA1 IFI27 IFIT1 IFIT2 IFIT3 IFNB1 IL1A IL1B IL27 ISG15 ISG20 KCNJ5 LAG3 LAMP5 LGALS9C LPL MCEMP1 MDK MMP7 MMP9 MRC1 MT1H MX1 NEURL3 NEXN NT5C3A NUPR1 OAS1 OAS3 OASL OLR1 OR52B6 OTOF PID1 PNMA8B PRAME PTPRU RBP7 RFPL2 RSAD2 RSPH9 RUFY4 SELENOP SERPING1 SH3PXD2B SLC11A1 SNTN SPAG6 SPP1 SSTR3 STIMATE SYCP2L TCN2 TGM1 THBD TNFSF10 TNFSF18 TRIL USP18 VIT VSIG4 ZBP1

Column: jvi.01089-26-s0002.xlsx-Table_S2-Unnamed_30
Genes (101): ACOD1 AMOTL2 ANKRD22 APOBEC3A APOL4 BCL2L14 CALHM6 CCL1 CCL8 CCNA1 CD38 CD93 CLEC5A CLMP CMPK2 CXCL1 CXCL10 CXCL11 CXCL5 CXCL6 CXCL8 CXCL9 DEFB1 DRC10 EGLN2 ELOVL3 ETV7 FAM47E FGF2 G0S2 GABRA6 GBP1 GBP5 GJA4 GPBAR1 H3-7 HAS1 HES4 HTRA1 IFI27 IFIT1 IFIT2 IFIT3 IFITM3 IGFN1 IL1A IL1B IL27 INSM1 ISG15 ISG20 LAG3 LAMP5 LGALS9C LRCH2 MCEMP1 MDK MGAM MMP7 MMP9 MRC1 MT1H MX1 MYT1 NEURL3 NEXN NOTCH2NLB NT5C3A NUPR1 OAS1 OAS3 OASL OLR1 OR52B6 OR52K2 OTOF PID1 PNMA8B PRAME PRR23A PTPRU RARRES1 REDIC1 RLN1 RSAD2 RUFY4 RUMY4 SELENOP SERPING1 SGMS2 SLC11A1 SLC26A5 SLC38A5 SNTN TGM1 THBD TNFSF10 USP18 VNN1 VSIG4 ZBP1

Column: jvi.01089-26-s0002.xlsx-Table_S2-Unnamed_36
Genes (219): ABTB2 ACOD1 ACSM1 ADAM19 AGR3 AIM2 AMOTL2 ANKRD1 ANKRD22 APOBEC3A APOL1 APOL4 ARHGAP23 ATF3 ATP12A AXL BATF2 BATF3 BCL2L14 BHLHE41 BOLA2B BRICD5 BRIP1 C15orf62 CACNA1A CALHM6 CCL1 CCL19 CCL8 CCNA1 CD14 CD274 CD38 CD9 CD93 CH25H CHAC1 CHI3L1 CKB CKLF CLDN23 CLEC5A CLGN CLMP CMPK2 COL6A1 CR1L CXCL1 CXCL10 CXCL11 CXCL12 CXCL3 CXCL5 CXCL6 CXCL9 CYP19A1 CYP2J2 DAB2 DEFB1 DHX58 DUSP5 DYDC2 DYNLT1 EDN1 ELOVL3 EPSTI1 ERICH3 ETV7 EXOC3L4 FAM133A FBP1 FCER1A FGF2 FOXC1 FRMD3 FXYD6 GBP1 GBP4 GBP5 GCH1 GGTA1 GJA3 GJA4 GMPR GPBAR1 GPR82 H2AC19 HAS1 HELZ2 HERC5 HES4 HESX1 HOXB8 HS3ST1 HSH2D HTRA1 IDO1 IDO2 IFI27 IFI35 IFI6 IFIH1 IFIT1 IFIT2 IFIT3 IFITM1 IFITM2 IFITM3 IFNB1 IGFBP4 IL15RA IL1A IL1B IL1RN IL27 INSM1 IRF7 ISG15 ISG20 JUP LAG3 LAMP3 LGALS2 LGALS3BP LIFR LILRA5 LPL LRRN1 MASTL MCEMP1 MDK MERTK MET MGAM MMP1 MMP7 MMP9 MOV10 MRC1 MSR1 MT1G MT1H MX1 MX2 NCF1 NEURL3 NEXN NT5C3A NUPR1 OAS1 OAS2 OAS3 OASL OLR1 OR52B6 OTOF PARP10 PDCD1 PDGFRL PDPN PID1 PLAAT2 PLSCR1 PLXDC2 PML PRAM1 PRAME PRLR PRR5 PTGFRN PTPRU RAB3D RARRES1 REDIC1 REELD1 RET RIGI RNASE2 RSAD2 RTP4 RUFY4 RUMY4 SAMD4A SAMD9 SAMD9L SCIN SECTM1 SELENOP SERPING1 SGMS2 SHROOM1 SIGLEC1 SLC11A1 SLC22A16 SLC38A5 SOBP SOCS1 SPAG6 SPATS2L SSTR3 STEAP1 STIMATE SYCP2L TBXAS1 TCN2 TGM1 THBD TMEM255A TNFSF10 TNFSF13B TNFSF18 TREM2 TRIL USP18 VCAN VSIG4 WARS1 ZBP1 ZNF704

Column: jvi.01089-26-s0002.xlsx-Table_S3-Table_S3_Core_IRGs_in_PBMCs
Genes (61): ACOD1 AMOTL2 ANKRD22 APOBEC3A BCL2L14 CALHM6 CCL1 CCL8 CCNA1 CD38 CD93 CLEC5A CMPK2 CXCL10 CXCL11 CXCL5 CXCL9 DEFB1 ELOVL3 ETV7 GBP5 GJA4 HAS1 HES4 HTRA1 IFI27 IFIT1 IFIT2 IFIT3 IL27 ISG15 ISG20 LAG3 MCEMP1 MDK MMP7 MMP9 MRC1 MX1 NEURL3 NEXN NT5C3A NUPR1 OAS1 OAS3 OASL OLR1 OTOF PID1 PRAME PTPRU RSAD2 SELENOP SERPING1 SLC11A1 TGM1 THBD TNFSF10 USP18 VSIG4 ZBP1

Column: jvi.01089-26-s0002.xlsx-Table_S4-Unnamed_18
Genes (21): C1QB CHODL JAG2 KRT1 LEP MUC1 NCR3 NHS NIPAL4 NOTCH3 PDCD1LG2 PNMA8C PPM1E PROZ SLC26A9 SNAI1 SSTR2 SULT2B1 SYNPO TMPRSS13 UNC5B
